Paper: PMC9139340
Gene lists read by software from the paper's tables and supplementary files (Rummagene). Names were converted to human gene symbols, whatever the organism studied; row order is not kept.

Column: cancers-14-02390.nxml--Unnamed_0
Caption: with miR-200c-3p expression in the tumor of LABC patients before NCT. As shown in **Table 4**  Association of pre-treatment miR-200c-3p tumor expression with proliferation, EMT and treatment-resistance-related genes in LABC patients (cohort A)n = 105MKI67RhopMYBL2CCNB1CDH1VIMESR1TUBB3
Genes (8): MKI67, CDH1, MYBL2, RHOD, CCNB1, VIM, TUBB3, ESR1
